Paper: PMC8153461
Source: Rummagene, which extracts columns of genes from supplementary tables. Genes are given as human symbols even where the study used another organism, and not in the table's order.

Column: v1.xml-Table_2-Unnamed_0
Genes (6): CACNB2 CACNG4 CACNG5 CACNA2D1 CACNB3 CACNA1C

Column: v1.xml-Table_3c-Gene
Genes (5): CACNB3 CACNA1C CACNA2D1 CACNG4 CACNB2
